Paper: PMC10912784
Gene lists read by software from the paper's tables and supplementary files (Rummagene). Names were converted to human gene symbols, whatever the organism studied; row order is not kept.

Column: 44320_2024_11_MOESM1_ESM.xlsx-Dataset_EV1-Unnamed_35
Genes (569): ABCB1 ABCC1 ABHD12 ACE2 ACLY ACOX1 ACSL5 ACTG1 ACTL6A ACTN1 ACTN4 ACVR1B ADA ADAM10 ADAM15 ADAM17 ADAM9 ADD1 ADGRF1 ADRM1 AGPAT3 AHNAK AIMP1 ALCAM ALDH3A2 ALPG ALPI ALPP ANKH ANO6 ANPEP ANTXR2 ANXA1 ANXA11 ANXA3 ANXA4 ANXA5 ANXA7 AOC1 AP2A1 AP2A2 AP2B1 AP2M1 APLP2 APMAP AREG ARHGAP1 ARHGEF2 ARPC2 ARRDC1 ASPH ATP11C ATP1A1 ATP1B1 ATP1B3 ATP2A2 ATP2B1 ATP5F1A ATP5F1B ATP5PO ATP6AP2 ATP6V0D1 ATP6V1A ATP6V1B2 ATP6V1C1 ATP6V1H ATP8B1 ATP9A B2M B3GNT3 BAIAP2L1 BCAM BCAP31 BSG BST2 BTN2A1 BTN3A3 C1QBP CA12 CA9 CALR CAMK2D CAMK2G CAP1 CAPN2 CAPN5 CAPNS1 CAPRIN1 CASK CAV1 CAVIN1 CCT3 CD151 CD276 CD2AP CD44 CD46 CD47 CD55 CD58 CD59 CD63 CD81 CD9 CD99 CDC37 CDC42 CDC50A CDCP1 CDH1 CDH17 CDH3 CEACAM1 CEACAM5 CEACAM6 CEACAM7 CEMIP CFL1 CKAP4 CLCA4 CLDN3 CLDN4 CLDND1 CLIC1 CLN3 CLPTM1 CLTC CNNM3 CNNM4 CNP CNPY2 COL17A1 COMT COPB1 CPNE1 CPNE3 CSK CSNK1D CTNNA1 CTNNA2 CTNNB1 CTNND1 CTTN CUL4B CUL5 CXADR CXCL16 DAG1 DAGLB DCBLD2 DDR1 DIABLO DLG1 DLG3 DNM2 DPEP1 DPP4 DSC2 DSG2 DYNC1LI1 EBP ECE1 EEF2 EFNA1 EFNB1 EFNB2 EGFR EHD1 EHD4 EIF5 ENTPD2 ENTPD8 EPB41L1 EPB41L2 EPCAM EPHA1 EPHA2 EPHB2 EPHB3 EPHB4 EPS8 EPS8L1 EPS8L2 ERBB2 ERBIN ERLIN2 ERP29 ERP44 ESYT1 ESYT2 EWSR1 EXOC1 EXOC4 EZR F11R F3 FAM120A FAM234A FAS FASN FAT1 FCGRT FEN1 FERMT1 FLAD1 FLNA FLNB FLOT1 FLOT2 FLVCR1 FN1 FRK FXYD3 FZD6 G3BP1 G6PD GAPDH GLG1 GNA11 GNA13 GNAI2 GNAI3 GNAS GNB1 GNB2 GOLM1 GOT2 GPA33 GPC4 GPI GPRC5A GRB2 GRB7 GUCY2C HCFC1 HDAC6 HEPH HFE HLA-A HLA-B HLA-C HLA-E HLA-F HM13 HMGB1 HMOX1 HMOX2 HNRNPM HNRNPU HSP90AA1 HSP90B1 HSPA5 HSPA8 HSPD1 HTRA2 ICAM1 ICAM2 ICOSLG IDE IFIT5 IFNAR2 IFNGR1 IGF1R IGSF3 IGSF8 IL10RB IL1R2 ILK INPP5K INSR IQGAP1 ITCH ITGA2 ITGA3 ITGA5 ITGA6 ITGA9 ITGAV ITGB1 ITGB4 ITGB5 ITGB6 ITM2B ITM2C JAK1 JUP KARS1 KHDRBS1 KIRREL1 KTN1 LAMB1 LAMC2 LAMP1 LAMP2 LANCL2 LDLR LGALS3 LGALS4 LIMA1 LIN7C LIPH LMAN2 LNPEP LRPAP1 LRRC8A LRRC8D LSR LY75 LYN LYPD3 M6PR MAP2K1 MAP2K2 MAP7 MAPK1 MAPK3 MAPRE1 MARCKS MARK2 MDH2 MELTF MESD MET MFAP3 MFGE8 MGRN1 MICAL2 MISP MLKL MMP14 MMP15 MPP7 MPZL1 MPZL2 MSH6 MST1R MTDH MUC13 MYD88 MYH9 MYO1A MYO1B MYO1C MYO6 MYOF NAE1 NCKAP1 NCR3LG1 NCSTN NDRG1 NECTIN1 NECTIN2 NECTIN3 NECTIN4 NEDD4 NIBAN2 NPNT NPTN NRCAM NSF NT5E OAS3 OCLN OCRL OGT OSBPL3 P2RX4 P4HB PALS1 PANX1 PARD6B PARK7 PCDH1 PCYOX1 PDCD6IP PDIA3 PDIA4 PDIA6 PDS5A PFKM PHB1 PHB2 PHKB PIGU PIK3R1 PKP2 PKP3 PKP4 PLAUR PLCD3 PLEC PLEK2 PLIN2 PLP2 PLPP1 PLPP2 PLS3 PLSCR1 PLXNA1 PLXNB1 PLXNB2 PON2 PPP1CA PRKAA1 PRKAR2A PRKCD PRKCI PRMT1 PRNP PROCR PRSS8 PSMA4 PTGFRN PTK2 PTPN2 PTPN6 PTPRE PTPRF PTPRH PTPRJ PTPRK PTPRU PVR PYGL RAB14 RAB17 RAB18 RAB21 RAB32 RAB35 RAB3B RAB5A RAB8A RACGAP1 RALA RELL1 RER1 RHOC RHOF RHOG RHOT1 RHOT2 RIC8A RIGI RP2 RPS3 RPS6KA1 RPSA RTN4 S100A10 S100A16 S100A6 SACM1L SAMHD1 SCARB1 SCFD1 SDC1 SDC4 SDCBP SDCBP2 SDF4 SEMA4D SEMA4G SERBP1 SERPINC1 SERPINE2 SHC1 SLC11A2 SLC12A2 SLC12A6 SLC12A7 SLC16A1 SLC16A3 SLC1A4 SLC1A5 SLC20A1 SLC20A2 SLC25A11 SLC25A13 SLC25A3 SLC25A5 SLC26A2 SLC26A6 SLC27A4 SLC29A1 SLC29A2 SLC2A1 SLC30A1 SLC31A1 SLC33A1 SLC38A1 SLC38A5 SLC39A14 SLC3A2 SLC44A1 SLC44A2 SLC44A4 SLC4A7 SLC5A6 SLC6A6 SLC6A8 SLC7A1 SLC7A5 SLC7A6 SLC7A7 SLC9A1 SLCO2B1 SLCO4A1 SNTB1 SNTB2 SNX5 SNX9 SPTAN1 SPTBN1 SRC SRP72 ST14 STAG2 STAT2 STAT3 STAU1 STBD1 STEAP1 STEAP2 STEAP3 STIM1 STK39 STOML2 STRAP STRN3 STX3 STX4 STX7 STXBP2 STXBP3 SUCLG2 SYPL1 TAPBPL TFRC TGFA TGFBR2 TGM2 THBS1 TJP2 TM9SF2 TMEM97 TMPRSS2 TNFRSF10A TNFRSF10B TNFRSF1A TNFRSF21 TRPM4 TSG101 TSPAN1 TSPAN14 TSPAN15 UGT1A6 ULBP3 USP11 VAPA VAV2 VCL VDAC1 VPS37B WLS XRCC5 YWHAH ZDHHC5 ZNF185
